Gene lists read by software from the paper's tables and supplementary files (Rummagene). Names were converted to human gene symbols, whatever the organism studied; row order is not kept.

Genes (2171): KLHL31, PSMG3, PTGR2, DLK1, ZSCAN5A, HAND2, GHSR, ZKSCAN4, VPS13C, FMNL2, PPL, DISP3, TLR6, IFNL2, TUBB2A, SLC45A1, PF4, EPHX2, TMEM132B, FBXO17, KRTAP17-1, PSD4, GPER1, CHFR, MMP15, PON1, PTPRS, CCDC71L, BICC1, SLC7A4, FCF1, METAP2, PLTP, PLA2G4C, DENND2A, ACTR2, WDR33, PSME3, ZNF256, NOVA2, SOX7, SLC25A37, UNC5A, RNF207, KALRN, USP10, TMEM167B, B4GALT4, RGS9, HMGCR, HOXA3, TMEM26, WRN, TNFRSF1A, CD28, MAP3K13, HMGN3, GABRG1, SOX10, NCEH1, SP7, MUC21, CPNE7, MEGF6, GRHL3, PRDM16, KIAA0513, TAFA3, LMF1, PGD, C6orf52, MMP14, ARHGEF28, VWF, GML, TMX3, SLC44A2, SYTL1, SYTL3, KCTD1, SDK1, KIF26A, CCN2, VWA3B, CBLB, IL22RA1, CCDC69, IP6K1, LY6H, MEAK7, OPTN, PIK3IP1, DUSP5, HOXB7, PITPNM3, AGTRAP, ZNF704, FANCD2OS, SPRR4, DAB2IP, AMPD2, MAP3K9, STC2, ACTB, FOXC1, TECR, PTPRT, ZNF84, FN3K, ACTG2, BTBD19, UCMA, PISD, TFAP2A, PRR5, UTS2R, RFC3, COMMD10, SLC11A1, DCAKD, ATP5MC2, KPNA4, KCNAB2, DYNLL2, SLC28A1, P2RX6, ATP6V1C1, CATSPER4, CCL21, NHERF1, VAX1, CPAMD8, HROB, SCN1B, TENT4B, KLHL36, STOX2, HHIPL1, MGAT4C, CD81, ZNF420, TRIP4, ATP8B4, NADK, TSC22D4, RAMP2, UBD, ZG16, TMEM18, ZIK1, GAB1, CCDC158, MROH6, MEIS1, MAL2, SLC7A11, EMID1, JPH1, TWIST1, PSMC1, TRIM22, IMMP2L, NDST4, MYO7B, FILIP1, PXN, UGT2B4, DNAH1, ATP11B, PXDN, FTO, GUF1, RNF175, SLC1A7, UBAP1L, ZNF718, CDC20, CNKSR3, DHRS3, EVI5, OR2H2, ARGLU1, MYNN, FAM76A, ERI3, IREB2, WAPL, HEPACAM2, RAC2, HSD17B12, ARL5C, ALMS1, OSM, TMC3, FOXH1, DDIAS, MTG2, PIP4K2A, ODAD1, REM2, ZBTB49, C14orf93, COL2A1, NXN, GPT2, P4HA2, KIR2DL4, TBCA, POMK, ITGA5, CASZ1, NEK5, DLST, PRDM8, UGT1A5, ZBTB14, ATG9A, SORBS1, CFDP1, INSC, CHRNB3, STRN4, AMIGO2, WDR41, DMBX1, ENOSF1, ENPP2, COG5, SPIRE2, PNPLA7, STAU2, MEIS2, GIMAP1-GIMAP5, TPM1, SLC2A5, CNNM1, TOLLIP, GFI1, MYOM2, SYNPO2, CRYGD, BTBD3, GDNF, SCN5A, CDKN2C, C1orf198, MCOLN3, COL18A1, A4GALT, EYA4, TIGD7, GREB1, MCCC1, TRIM48, RELT, KLHDC4, PRDX2, DUSP29, HBZ, NSMF, ISY1, GIMAP8, VPS37C, TFDP1, GPRIN1, CHRNA6, NTHL1, SLF2, MIP, ZNF212, ZNF30, ZFP62, IDUA, HIC2, TMEM177, LGMN, CREB3L2, PRDM2, CASQ1, CTTN, SYT16, LDHA, GPR160, STAT6, PBX3, RHOD, PTBP2, ICA1L, LCK, THRA, CCN5, IRX3, KLK8, ARL8B, EP400, OR4K2, TXNIP, MYBBP1A, HTR3D, SWT1, HS3ST1, DCDC2, NCOA1, PHF20L1, FIS1, RACK1, CACNA2D4, ABHD12, DCK, ZNF615, MEPCE, ZNF724, PRR3, ATF7, UBE3C, COL4A1, C8orf33, NFYC, NOTCH3, SLFN13, SLC23A1, GAPVD1, NRG3, CRISPLD2, CAMTA1, ZDHHC21, RXRB, TMEM209, ZIC2, MKS1, HCRTR1, ERVFRD-1, CLINT1, TACR1, COL13A1, GALNT17, DUSP15, GCSAML, CST6, CLCF1, PSMB2, TSPAN9, DCHS1, FBXL22, ATOH8, LAMTOR5, UAP1L1, PCP2, DLX4, CACNA1C, PLD2, THBS1, PPP1R9A, SCRIB, BCL2, RCOR1, PLVAP, LIPH, ACSF3, PRSS22, VAT1L, SLC15A3, MSRB1, CCDC177, CCDC172, HINT1, CXXC1, ERI1, TCF12, IGFBP2, RGL1, HEXD, EIF2AK4, IHO1, DIDO1, RFXAP, LILRA1, EIF3B, TRIM29, CREB5, PFKFB3, TMEM201, XXYLT1, FAM234A, BUD31, NPTX2, ZNF24, TRAF3, TLE1, GLYATL1, BRD1, LDLRAD1, ETHE1, WDR46, PHF14, RPS18, PSMD3, CCR6, NR4A2, ZNF311, MICAL2, NYNRIN, JAG2, KIF3C, FLYWCH1, PRRX2, BCAR3, FOXB1, NUAK1, RLF, CARD9, SPACA7, OR51S1, SLC52A3, RD3, AXIN2, NCAM2, CNBP, SLC25A35, RCBTB1, OSGIN2, NCOR2, ADPRHL1, UBE2D1, HFE, FIP1L1, SERPINB5, GAL3ST2, ALDH5A1, TFB1M, STXBP5, PCDH17, LPAR3, RESF1, ZNF787, FGFR1, CLCN6, AGAP2, FBXO25, COP1, MAU2, GLI2, ZBTB4, TMEM242, RAB3A, RIPK3, TCF7, RNF216, GFPT2, TTPAL, TGM2, EEF1E1, PCSK2, CHD7, FOXK1, ADORA2A, CYFIP1, KCNC4, CD19, DSCAM, PANX2, PRPF31, NT5C1A, CCNO, GNB5, ACLY, MYO18A, AFMID, RBP4, WDR90, DLG2, LRP4, EVX1, RAP2A, C1orf21, CCNA1, PARD6G, PRDM11, DOCK9, ANGPTL2, TMEM218, CCDC83, TMTC3, FOSL2, HYAL2, ENPEP, TACC3, BAHCC1, DRAM1, ADAMTS17, C1QTNF8, ZNF425, CCZ1B, HSPB8, CYP2D6, DLGAP4, BUB1, FN1, ACOT7, VWA3A, BMP4, AGBL4, FABP6, FAM180B, GOT2, AMIGO3, DRC11L, AMD1, B4GALT2, PTPRQ, CHSY1, KIF5A, PTP4A2, CDH4, NCLN, VAPA, MAP3K3, COMP, HK1, MARVELD1, ANKRD31, TRIM44, AHNAK, CRISP2, ETV4, TSHZ3, ST6GALNAC3, EPHA4, DTNA, UBE2G1, FOXK2, PTGER1, SLCO3A1, NBR1, CHADL, PPP2R2C, STX1B, SLC7A9, ZFP36L1, ADCY7, EML4, C14orf180, TNFRSF1B, PNPLA1, MFAP3, CILP2, VTI1A, SRRM3, KRTAP5-3, DDX52, KCNIP3, PTMS, KCTD14, MSX2, GLP1R, PELI2, DNM3, NRP2, KIF6, VAC14, TRPV4, ZNF684, EVA1B, ZNF274, PDHX, UNK, KMT5B, ZBTB20, OR5B21, CAMK1D, FOXA2, PACS2, ANKFN1, DRAP1, HRC, PEX14, SIM2, CYB5R3, C2CD4A, FFAR4, MYCN, CRTAC1, CBFA2T3, ZNF341, ZCWPW1, RMP64, TNFRSF8, SDC1, JMJD6, PARP15, KRTAP5-5, KCNMB2, MYH7B, ZNF696, TBC1D9, UBASH3B, SYT13, RNF20, MSGN1, SOX1, VWA7, SERPINB10, ARHGEF10L, CNGB1, MFSD1, DMRTC2, MUC6, MATN1, MRPL24, GNA12, EMILIN1, SLC9A1, ZBTB26, PITPNM2, CRYGN, KIRREL3, GJA5, DBX2, UCKL1, CELF2, SPINT1, COPZ1, RPS8, NR1H3, PSMC4, MRPS27, PDGFRA, CAVIN3, KLC2, GDPD1, B3GALT4, CIITA, FAM76B, ARHGAP26, PARP4, NOTCH4, PRR35, UTP6, RASSF10, RIPK4, GPR3, TP53I11, ZDHHC7, TGFBI, SHCBP1L, CES4A, PCDH1, FOXL1, WT1, NR2E3, AGPAT4, MRPS22, AHRR, SLC15A5, IKZF3, TMEM131, CORO1A, IPMK, EPS8, DKK3, MRPL37, GLUD1, C21orf58, ALKBH8, CPLX1, ZPLD1, STMN2, TEX29, FLAD1, LTA, LRP8, KCTD15, UBA7, TMEM17, TBX3, ICAM2, EDEM3, PRDX1, NSL1, IFI16, TOM1L1, GAD2, P2RY12, ZDHHC4, C7orf25, GALNT8, ACOX2, TNXB, LDB3, CDHR1, MARK4, CHRM1, MSI2, TBXT, RSKR, TRA, RUFY4, MICALL2, OXR1, ZNF709, SLC6A15, CLUL1, CHP2, WNT9A, EPHA2, IRS1, MYL4, IFT38, MKX, PRRG2, LRRN4CL, FERMT1, MGAT3, TESC, DDIT4L, TRPC1, RAMP3, CPZ, TM4SF19, RIMOC1, RPUSD4, ARHGAP29, SH3BP5, PSTPIP1, ZNF536, CA13, DHX16, PARN, RTN1, GPR135, KBTBD12, VSIG10, PRELID2, TMEM106C, OTX1, RPL37A, AP3M2, DCTN6, ANKRD9, CRYBA2, SPON1, CORT, SCAMP2, STARD13, INHBB, ENTPD6, RHOJ, SPATA31G1, COL6A3, DCAF4L1, PAPOLB, ISG20, TDO2, FAM222A, S1PR1, CCDC146, PTAR1, XYLT1, TNFAIP3, EIF4A1, CLK2, SLC34A1, ZDHHC1, FIGNL1, CACNB4, ACTRT2, CPEB4, H1-1, ADIRF, NAXD, SGMS1, ELOA, ELAVL2, SNRPN, NCR2, TMPRSS4, MPP4, CDH22, CHTOP, ADAMTS8, CYP1A2, APCDD1, TAMM41, LEFTY1, ADAM30, NGEF, LSP1, CYP2A7, EXPH5, GRPEL2, MFAP4, CHMP4B, MYORG, VAV2, ABCA2, SGK1, WWOX, CRIP2, ZMYM5, PSD3, RBBP8NL, PPP2R5C, PRRT1, CEP170B, TTC34, DLC1, FAM20B, KATNAL2, SAMD3, PTCRA, NGB, RYR1, INPP5A, XKR4, SPP1, SACK1H, TCF3, TEKT4, ITPRID1, PRSS56, ZNF493, ZNF184, TNN, PPARGC1A, CSNK2A2, GRIK3, TP53AIP1, PLEKHG3, RASEF, PRKCA, CSGALNACT2, NLRP7, RRBP1, TSPAN4, CSNK1D, PLAGL1, DEFB131A, PAXIP1, TMEM203, PPP1R11, CHN2, DEAF1, LRP5, MTDH, CRYAB, LDB1, DPM2, EXOC1, TBX20, ZFPM1, CABP7, KCNQ2, JPH3, RPF2, LRP3, SLC25A30, ZNF503, ADORA2B, ZBTB3, TSC2, TRA2B, KDM6B, ZNF764, SORL1, METAP1D, ARHGEF15, SGPP2, CFAP46, CCDC149, BIN1, FXYD4, SPA17, CD72, CLASP1, IKZF4, DDX39B, RHCG, MAFF, ALPG, ZCCHC2, SLC41A3, C11orf91, SH3PXD2B, PDE11A, GIPC2, SSR3, KLF17, CACNA1I, ZNF678, N4BP2L1, MKRN3, SEMA6C, PLLP, PAX2, PTGFR, GCNT2, TP53RK, BRINP2, CYP2W1, CCNL2, MTURN, MAD1L1, CDH9, CHL1, ENTREP1, ARHGAP39, SLC9A3, KCNK9, SAMD9, CIMAP3, FYB2, PRR21, IRF8, FGFBP2, TLL2, TGFBRAP1, GFPT1, NRCAM, KIAA0232, LSG1, HOXB6, ATXN2, TCP11, TARS1, PADI1, PTPN6, GBP1, BMS1, AGAP1, RUVBL1, CEP72, ZMIZ2, CBX7, CHURC1, NOD1, COL20A1, MDFI, MDGA1, PPA2, HAS1, NACC2, TNNI2, GRAMD2B, MTA1, ZNF362, ELAC2, KITLG, FBLN7, SCN4B, SOX18, RPS6KL1, KDM5B, SOS2, BMP5, ERRFI1, LRFN2, LPL, FRRS1, KCP, VRTN, TBC1D10C, ZSCAN1, DTNBP1, OPN4, ABCG1, FAM178B, TERT, MEIOC, OR5D16, FBXW5, PDGFB, TRIT1, MT1H, LY6G5C, GUSB, FAM184B, OLIG1, GPSM1, OLFM1, C12orf75, ITGB7, PDE10A, MED13L, VPS13B, RPS27A, TTLL11, ALG9, LIN7A, ROBO1, MBLAC1, CCDC47, PHLDA2, WIPF3, PRSS23, MNX1, ZNF771, HCN3, CCR7, RIPOR2, SIX3, SALL3, LYPLA2, TAPBP, LTBP4, ABHD17A, NAV2, IDO2, SNRNP70, DAAM2, PAM, ACTL9, CCDC88C, LHPP, UNC13C, SNRPF, TRAPPC11, MELTF, ANGPT2, DAPL1, EXD1, ZNF3, NLRP2, HERC3, JAK3, GRHL1, EPHX1, STK39, COPS5, APBA2, SYT6, LARP4B, VRK1, PXDC1, RPE65, METTL14, FNDC3A, SLC25A51, RNF115, ABLIM2, REP15, CD84, CECR2, FAM234B, SANBR, GOLIM4, ATAD3C, DUSP1, ESR1, JCAD, NDUFC1, PPP1R26, SPOCD1, VIPR1, TMEM97, C4orf17, DMTN, ST6GALNAC5, RMI2, MAPK14, INTS10, RAC1, ADRA2A, HK3, KLK9, HSPB2, OTOF, RUNX1, ABHD2, RIPK1, LGI2, MYEF2, ANKS1A, CHCHD10, CDC14A, NME3, FBXL5, HYAL1, RBM22, SLC4A4, SPOCK1, PRKCZ, KLHDC1, CYP1B1, WDR11, C17orf67, MAMSTR, TMTC1, ZBTB22, CFAP69, ECE1, BCL6, RNF186, SLC27A3, KAT6A, KEAP1, CR2, RP1L1, IQCE, CYP7B1, TMEM235, USP3, HTR6, PRAG1, UBE2V1, MBIP, RIN2, HLA-DOA, COL14A1, OR2M5, TBX2, ADCY1, TIMP2, ACTA1, COLEC10, ADCY9, PDZRN3, POP4, DTNB, LIMD1, ATP5MC3, HOXB9, RMDN1, HDAC7, OBSCN, FBXO28, TMEM184B, GLS, CIROZ, TSPAN14, B3GNT8, TMPO, YPEL3, RPL3, SIGLEC15, POU2F3, WNK2, GNS, ALDH3A1, STXBP6, ID3, ZSWIM1, DDB2, OCLN, GPATCH2L, TEKTL1, GSTM4, TBX4, TMTC2, DCAF12, ZDHHC8, TAFA5, PIGT, TCHH, BPNT1, P2RX3, MRPL20, GPATCH1, NEURL3, AIFM3, AGPAT3, P2RY6, VPS13D, GSTA1, TNPO2, RPS6KA4, ACSM3, TRHR, SRGAP1, ACTR8, ZEB2, MMP28, DBNDD2, ULK2, KCNS3, KLHL20, PTPRH, ZSCAN4, GJD3, TRPC7, OSCAR, PKLR, TJAP1, GATD3, CHLSN, AFF3, PNKP, TSSK6, PKNOX2, PRDM6, SLC25A13, UQCC2, IL12RB1, ASAH2B, CILP, POPDC2, HGS, BOD1L2, SCNN1A, SKAP2, TAS2R38, RFC2, SPAG6, RGS20, ASB3, GPSM2, PSKH2, CXXC5, RALGAPB, ZNF729, MARCKSL1, ABHD10, FRMD6, PNLIPRP2, ELF1, PHF20, ST3GAL1, PDE4D, ANGPTL8, BEND5, TMEM244, CRY2, GRAMD1B, HM13, PDIA6, NUDT14, KLHL21, MAFG, PPM1B, LPAR5, ANXA7, RFWD3, CCND2, SIX2, GABBR1, SRC, TMEM278, COXFA4L2, PRORP, GOLGA5, RPL3L, ALDH3B2, NOL4, CUX2, GARIN5B, EVA1C, SCIN, RGL3, ZNF423, RPL22L1, BBS5, CC2D2A, ANO1, COL11A2, KCNH2, PDE1A, KCNJ5, EFR3A, CNOT4, DLGAP2, DCHS2, ARHGEF10, SCOC, TRERF1, CTNNA3, TREM2, ZNG1A, CMTM7, LRTM2, H2AC21, YWHAG, MYO16, PLAAT5, WDR88, GRHL2, CRIP3, TBC1D23, MRM2, ARMH1, TMC6, ELN, BICDL1, HAPLN2, PWWP2A, DRD1, SV2B, OPRD1, SPATC1, IQGAP2, CD248, ZNF264, COL5A1, LMO2, GPX3, TNS3, FCAMR, MAP4K2, SEMA3B, RBM33, UACA, MIIP, ASAP2, SEMA4F, KBTBD13, ZNF397, ARL11, BHMT2, SLC44A5, KLHL29, MZF1, PIGZ, GUCA1A, BAG3, CXCL9, SPPL3, ZMYND8, MYH11, NRXN2, ARHGAP10, DNAJC5, ERMAP, GOLGA4, CDC5L, COX6A2, ELF3, TAS1R3, SPATA17, DOK3, TP63, BLOC1S2, ARPC1A, COL25A1, ARHGEF7, EML1, PTPN21, MRPS25, CHCHD6, CWC27, TPRG1, NIBAN3, SUSD6, SUCLG1, LANCL2, OR4N5, CD93, KCNT2, FDPS, PPT2, VIPR2, RASA3, TSLIG3B, DNASE2, CYRIA, IKBIP, C18orf21, VANGL1, FRMD4A, SRP68, KAZN, IL11, RFPL4B, SSTR2, PRSS36, ASIC1, SLIT3, SCAND3, NDC1, CDON, SAC3D1, ADCK1, CD48, CLPB, DCUN1D5, MGMT, DHRS7, TMEM100, TACC2, SSBP3, SOX6, CLN6, RAB3B, MBOAT2, STEAP2, GPN3, ACSL6, MRPL23, WHR1, ADAP1, KBTBD11, AADACL3, TEAD3, GPR146, LPCAT1, MAST1, POTEA, MAP3K10, MAP3K1, TADA2B, IRAK2, IL10RA, HUS1B, FBXO34, CMIP, SSPN, MACROH2A2, ARHGEF1, MTCL2, MNMIP1, MGAT4B, MAP1LC3B2, MRPL36, PRRT4, RNF157, ADAM20, GPR85, GPR35, CD200R1, NUMB, CCNF, NR0B2, NLGN1, SPOCK2, LOXL1, CAMK2B, SUGCT, ANKRD40, LIMCH1, DIP2C, TRPM1, PKDCC, SFRP5, SBK1, ZAR1, PTP4A1, ANKH, MLC1, FOXD2, LPO, CALN1, ASB1, ARHGAP18, NAP1L4, ANKRD33B, USF3, ZNF234, SMG8, MLNR, TCL1B, RUSF1, LPAR1, TMEM200C, PCDH20, HDAC4, SLCO4C1, JMJD7-PLA2G4B, PLEC, SUSD3, PROZ, IGSF21, WFIKKN2, TXNL4A, EPM2AIP1, MED24, SLC2A14, ADRA1A, ACKR3, CDC42SE1, LOXL4, SIX1, DLGAP1, NKX2-2, CNOT11, GMDS, CD82, BGLAP, PWWP2B, ZFP41, LPCAT4, LAMP5, NPBWR1, OR11H12, TBX18, TMEM182, ENOX1, TPO, METRNL, QSOX2, FBXL16, DNMT3B, KCNB2, SLC6A12, SCHIP1, CD86, CLCN7, USP29, RTF2, PHACTR1, ARAP1, CPEB3, GPR156, PPP1R1B, PCDHGB7, TNFAIP2, HNRNPUL1, ABR, DPH7, CD70, KCNH3, CHD9, HILPDA, PHAF1, ATOH7, LMO3, SOST, RHBDD1, SLC25A18, FES, IL18RAP, ETS1, IFT88, MEX3D, MAP6D1, RIN1, SLC39A14, NT5C1B-RDH14, GALNT10, SPSB4, PTGR1, HDAC9, EIF4H, CIZ1, CCDC136, THADA, TCAF1, TRAPPC9, PARP2, BNIP1, MTAP, ARMC9, LEFTY2, UVSSA, VWA1, DNAJC11, ZNF827, FMOD, IZUMO1, BLVRB, PKD1L1, ZBTB1, UNC93A, CD47, SPTLC3, CYP1A1, KCNAB3, MYRFL, TRABD, GRB10, RTL10, ABLIM1, LYPD5, ACAD8, MUC2, KREMEN2, TMED7, TRIM31, NIN, DNAL1, METTL23, STARD9, CACNA2D3, CHID1, ITGBL1, ZC3HAV1, NEDD9, ANKRD30A, AMZ1, ST8SIA1, HOXC6, ZSWIM4, MAEA, RGS8, SMNDC1, DTX1, TOB1, TBPL1, MSX1, NSD1, NPR1, SAA4, NDUFS1, ESRRG, CPA5, CYSLTR2, INSYN2A, ATL2, SYT17, SOX17, APC, TRIM52, CABCOCO1, TNF, GLO1, TMBIM1, SPEF1, FEZ1, C2CD2, ECHDC2, CYB561D1, TRIM45, CAMK4, SLC38A2, OTUD7A, ZNF469, RBM17, DMAP1, DCTN4, FCRL6, GFM1, TENM4, ADGRA1, KCTD10, ACSM1, PLPP3, FBXL7, NOS2, PCDHB16, OR2W1, DGKB, MYH9, PCYT1A, PAX1, VARS2, IFT56, CALD1, RASGEF1B, CMC1, TANGO2, SIRT5, PLPP5, PPIAL4F, AUTS2, SHROOM3, PLCL1, KDM4C, PGA5, KIF1C, CACNA1G, PDYN, LPAR2, RAB34, PTK7, GABRB3, SHFL, TEAD1, MC1R, CFB, TSPO, HPS1, PI16, TSEN2, SIGIRR, HES3, SLC67A1, COBL, RGS12, ENPP5, STX1A, CLDN14, EGFLAM, PCDHB5, FAM3B, OLIG3, TFR2, LBR, MARK1, TBC1D17, SLC38A4, ACBD4, SLC22A16, BACH1, TAP1, RAB19, TFEB, OTOP1, ZFP36L2, SREBF1, FBXW12, SLC25A22, USP32, SLC44A4, RIMS1, PARD3, CDO1, SLC16A12, PDGFA, SAXO4, ZFP90, SEC14L1, C10orf90, STMN1, TMA16, LETM1, ANKRD2, NICOL1, ZFP82, ATP11A, BOP1, MAF, GPC2, COL12A1, DEFB125, HES5, KLF16, NDUFS8, PALM, FBXL18, CMPK2, TBXAS1, ZC2HC1C, TACC1, NEK4, ARHGEF16, BARHL2, TRMT1, GATAD2A, TXLNA, EP300, RBSN, ZFPM2, TBC1D10B, TECPR1, BRSK2, WDR35, MUS81, ATP2B1, AQP12A, ECEL1, DOCK1, UBR5, EDN1, RASAL1, DNER, PCSK9, HOXA2, VENTX, RPS6KA2, TRIM67, RALGDS, IFT80, C11orf86, SLC16A7, DNALI1, CLEC11A, SPMIP5, THSD4, SETD3, ATXN3, USP2, EXOG, SIAH1, C1QTNF7, OTOP3, PELO, H1-7, GLRB, HTR1D, SGSM2, IRF2BPL, RNF208, RAX, CTBP1, LMTK1, SPATA32, PNPLA2, RET, AHDC1, MEOX1, GSE1, MANBA, TNFRSF21, GNB4, TPK1, ANK3, WASHC2A, MAPRE2, CS, SVIL, LMAN1L, LGALS1, ARL4C, PARP16, SIGMAR1, PTCH2, WDR81, SFT2D3, CCDC33, NACAD, CLTCL1, COL8A1, POLD2, NHSL1, TPPP, ATXN10, PRKAR1B, PTPRN, DSC2, TBC1D20, GET1, ARRDC2, SVOPL, TMEM204, NCOA5, NOG, GAD1, DHX33, BRCA1, NFIX, TUBB, ZNF875, PEX10, CLEC14A, FADS6, NAALADL1, UGT2A3, TNNT1, NPTN, ATAD3A, CLIC1, CAB39, ACAT2, ID2, ATF6B, ADARB2, MTNR1B, SYNJ1, PCDHGA5, HLA-F, CSNK1A1, FSTL4, KDM2A, C1orf115, OR10G7, NDUFA13, TRIM10, DENND2B, USP44, SFSWAP, PIK3CG, FOSB, IER5, DMWD, EXT1, HGF, FXN, RANBP3, MESP1, RGS22, SRF, NGFR, INSM2, TIFAB, TSNARE1, ETV5, TUBG2, LRMDA, SEC23B, CIDEC, TNNT3, C2orf15, GPX5, AURKB, TYK2, M1AP, PANK1, RUNX3, TRIO, ADGRL3, CCDC71, MLYCD, MGAT5, OPRK1, STPG4, SPOCK3, HS3ST4, ZC3H12C, CCN1, SPATS2L, RYBP, SSH1, SEMA3A, COL6A1, TOX, RPN1, EFNA5, GCSH, DCDC1, GUCY1B1, AP3B1, NKAPL, PRCC, ARPP21, ADCY2, CFAP276, FRG2C, P4HB, IGSF22, UNC45B, NFAM1, GALNT2, NLGN2, RUNX1T1, BRF2, CSGALNACT1, LPIN1, PLOD1, ZNF624, CAMP, ZNF395, CHMP3, MXRA8, PAQR7, OLIG2, ATP6V0A1, TPT1, MYO1D, IGF2, FBXL15, ATL1, APOBEC4, OGFOD3, ABCE1, TTLL9, MRPS33, DCAF7, SKI, C8orf74, TTL, CAMKMT, PPFIA3, EXOSC2, DPEP1, SEL1L, B2M, CD6, IGF2BP1, ZBTB38, SYT15, ARF5, DHRS7C, PDLIM5, FCHO1, RPA2, HS3ST5, ZIC4, GRM5, SPATA13, LELP1, ALDH1A2, TENT5C, MBD3L1, SRRM4, KCTD20, EGR4, ALDH3B1, HSF2, MAPDA, ATG16L2, FIBIN, PPM1L, TNS1, NTSR2, ANKRD24, BAIAP2, MED27, OR4L1, TSPAN17, NPAT, S100Z, TNFRSF11A, SEMA6B, HSD17B3, LEP, LARS2, PSMA8, RPTOR, KIFC3, FOXC2, PCSK6, OSR2, ATP6V0E2, NR1I2, HOXB2, WNT3, RGMA, KATNB1, TMCC3, GLB1L3, TRPA1, PRKACA, KCNAB1, MN1, GRAMD4, PTPRF, FAM47E, ATG4D, CLXN, S100B, SKIDA1, DYNC1LI2, SMYD4, ANGPTL6, SBNO2, ZNF813, BATF3, RABGAP1L, SACK1G, CELSR1, ABCF3, OBI1, DICER1, PDE6H, NAA15, CDC14B, ING3, RADIL, TCF7L2, HSPA12B, DENND3, PCDH12, MTFR1L, CD274, SMAP2, PDZD7, NKAIN1, PPFIBP1, ITGB1, DIO3, UNCX, DSCC1, CDYL, LTN1, ZNF365, GPD1, NEK6, BMPR1A, GLB1, NPHS1, TMEM126A, MTSS1, GALNT9, COL23A1, RUNX2, WDR54, TNFSF18, MKRN2, RNF112, WDR82, ZFHX3, E2F1, PRDM1, ACVR2B, TDRD9, UPK2, MFHAS1, PAK2, HNMT, ZBTB7A, HLA-B, PTPRN2, HES4, MYOZ1, FBXO33, EHBP1L1, SAYSD1, STYX, TNK2, MKI67, OR1F1, TTI2, SLC9A5, SLC16A3, GRK5, ARID1B, KNDC1, ZNF541, SKIL, UBE4A, BICD2, APLP2, RTN3, SERINC5, ABCC4, LRAT, MAFK, HOXB3, RPS6KA5, SHC2, PITX2, APOC1, EPB41L1, SCN8A, PCDHB6, CDK5RAP3, RBFOX3, SPON2, SOCS2, IRAG1, ACSF2, ADGRG1, HELQ, ADHFE1, RTF1, SNX31, C1QC, ITGAM, NTNG2, PYDC1, BEST3, OR10H1, TGFBR3, EVC2, GSX1, FSTL1, HOXC9, AP3S2, LRRFIP1, DENND1C, BCL2L14, TIAM2, SERPINE1, MLH3, COX4I1, ZNF239, CALCOCO1, PLCD3, ROBO3, ICE1, GLIS1, LZTS2, PAK6, CATSPER2, BMP6, AMOTL2, PIK3R2, SLC25A2, GRIK4, JAZF1, C1orf52, ADAD2, DDR2, TBC1D13, NMNAT2, TSLP, SNTG2, SGCD, ADAM11, ERV3-1, ZFYVE28, TRIB2, MKKS, SRPK1, PRKG1, USP4, ZNF688, IFIT5, USP45, GGTLC2, PLCG1, TOP2B, ABCG5, PITRM1, CHST15
Column: epi-11-1487-s2.xlsx-Table_S3-Unnamed_12
Caption: Click here for additional data file

Genes (1005): RNF122, ABCB10, PIK3CD, TRIP12, CYRIB, MTFR1L, FMNL1, CPEB4, SCAF4, CDIP1, SRR, TARBP1, TMEM132E, RPL35, LRRN3, FGF11, MAPKAPK3, ZNF395, PPP1R27, HIPK3, HOXA3, HOXA7, CFL2, MCC, PIAS1, SMIM3, FBXO31, PIM1, ITGAM, KLHDC4, BIRC6, TMEM63A, STXBP4, RPS6KA4, GRB10, MTA1, CASP8, IMMT, PSMB10, NKX2-3, CARD11, CCR7, GPM6A, ATP9A, HLA-DOA, WRAP73, SPATA13, RAB43, C1QTNF1, IER5, BMP4, CNNM2, PMPCA, EMILIN2, MCPH1, CECR2, DDX21, MAFF, NIPSNAP1, COPRS, CHD3, SUFU, S100A6, BACC1, SLFN13, TIAM2, CHD4, LDB3, SLC1A5, EXOC2, CMIP, GSE1, PNPLA7, C2orf42, ORMDL3, LRRC41, CTSD, SERPINB1, ST8SIA2, BAHCC1, MESP2, FAM131A, KIF3C, TLCD5, B4GALT6, KLF16, HEATR3, XYLT1, STAT5A, ATP6V0C, GPSM1, PTPN6, PIK3IP1, ASS1, MTERF3, TTC7A, WASHC2A, BST2, IGF2BP2, IFITM1, PARD3, ZMIZ2, CLASP1, CSF2RB, TRAF5, GALNT5, WDR35, LONP1, FAM131C, AHSP, TTLL10, CCDC24, DSC2, SAFB, RXRB, CHCHD2, SERPINE1, TLE3, TEKT5, AP4S1, HSD17B8, UBALD2, PHACTR2, SRCAP, CACNB2, EMILIN1, KLC1, CPA6, CCDC88B, DLGAP2, COLEC11, RAP1GAP2, PURA, LRTM2, SMARCD2, RPSA, CCND3, SYT15, SPECC1L, ZFHX3, CELF6, SLC43A1, CCDC33, FAM184B, TUBB1, PXN, TRERF1, TCF7L2, TOLLIP, HERC5, DDHD1, STK39, REM2, B3GALT4, TGFB2, MGAT2, CRELD2, MS4A7, COX4I1, RIPK4, SRSF1, ZNF511, PLEC, CSRNP1, PTK2, ZNF205, PPP1R3B, SDC1, RPH3A, SELPLG, CDK5, DAXX, AVPR1B, MBD3, NELFB, NFATC1, C2CD2, LDHA, IL10, S100A2, CHST15, ASB1, IFNL2, LPCAT2, FGFR1, NLK, TRAF1, CRACR2B, RO60, TNS1, LINGO3, ZDHHC7, MFHAS1, ZC3H12A, UNC13D, PEMT, CYRIA, NSD1, MDN1, RGS10, SLC38A2, SLC67A2, FTO, FAM111B, RAB7A, ST3GAL3, EVA1B, TUBA1B, SMIM20, MMP14, APOB, TBC1D1, RGS1, TBC1D10A, ASPSCR1, MCOLN3, TIFAB, POMP, CD6, KDM1B, PKN1, PPP1R37, FBRSL1, PDAP1, CACNA1B, NRP1, CPAMD8, PRSS23, ARHGDIA, MKRN3, TMEM100, RPTOR, STAT5B, TBC1D5, NGFR, LIMCH1, DLGAP5, LCK, MIB2, CC2D2A, PVALEF, IRX3, ALG9, HMHB1, RASA3, INPP5A, FBXO17, PLVAP, CDH18, CEMIP2, KEL, PRXL2B, FOXO3, IGSF8, PCNX2, GNGT2, IFNL3, ZNF747, ETNK2, FKBP5, RAD51B, DOCK5, TBC1D8, DUS1L, PIPOX, IL1R1, ZNF19, BORCS5, TPST1, ARHGEF19, SP140, MAP1LC3B2, CTDSP1, FYTTD1, TAF10, ZNF274, PER1, PLAGL1, PRRC2A, CDH5, ADO, MAP4K2, EDN2, MIDEAS, ITGB2, NAV1, HPS4, CERS2, MKNK2, ZNF292, CBFA2T3, ALPG, RNF44, RAPGEF1, TNN, AUTS2, LRRC8D, LTB, PUS1, MGAT4B, RFX3, DNAJB12, NADK, HES1, TRIM65, RBM20, EFNA1, KMT5A, SF3B3, SOX10, CHRNA5, NUDT19, IL6R, GATA3, LARGE1, JUP, SEMA3C, RPS12, PTRH1, INPP1, RPS6KA1, COL2A1, ZNF764, B4GALT1, NFATC4, MRPL49, PPP1R15A, KLHDC2, SNAPC2, SLFN5, DENND1C, RUNX3, STOML2, PRDX1, CDK6, TNFRSF8, ZBED4, TNF, SACK1G, EML1, HAGH, CLNK, ANP32B, PLA2G2F, GTF2H4, MAPK8IP3, PLXNA2, LIMA1, BPNT2, SIRT2, MTERF4, MRPL20, RGS12, MCM3AP, UBE2F, LRRC32, CTBP1, NCF4, WBP1L, C19orf25, ITGA2B, WDR25, ELK3, HIVEP2, ZNF474, KLF2, ARHGAP27, HOXB6, DGKE, TMEM131L, TMC6, CDKN1A, TGFBR2, EIF4G1, GRM2, DNMT1, BEAN1, TSKU, SDCBP2, TSEN34, CHST11, IL22, ZNF385A, LPCAT1, TRMT2A, ADCY7, PRRC2B, C1QTNF3, ARAP1, RILP, TNIP1, DCSTAMP, MOB3A, MAEA, ITPRIPL1, SCNN1A, ZGPAT, RCN1, RPL3, VWA3A, AHRR, RBM8A, CLEC9A, EFNA5, SUSD2, MUC5B, TLCD1, MAP2K1, TOMM20L, SOAT2, KAT6B, S100A3, PATZ1, NCR2, CDH15, PIEZO1, NADK2, SEMA3B, GLIS2, FGF6, HACD3, HAND2, AK4, SYMPK, MYBL1, SETD1B, GALNT2, RPS19BP1, METTL26, LSR, RAB32, LRRFIP1, KDM2A, TBCD, VAC14, PRKN, DUSP1, RDH5, SLC24A3, RYBP, PBX2, THRA, CPEB2, MSR1, PSEN2, DSCAML1, PABPC4, GNG12, SYNGR1, ANGPTL8, PLXND1, BCL7C, HNRNPF, NEK4, TCEA2, SBNO2, CCDC71, PLCL2, PAK4, TSNAX, GPR20, TEF, TRMT44, TMEM26, CORO1A, SYNPO2L, SEC22B, C6orf120, LMAN2, CARD10, HGF, SIN3B, SOX18, KIF26A, PGF, PIGV, EEIG1, FBXL15, GLIS1, JAKMIP3, TMPRSS2, NKAPL, MRPL58, RALGDS, CD59, FAM171A1, KCMF1, PANK4, CUTA, FIBIN, TPTE2, RPS6KB2, PTPRJ, HIC1, HLCS, CAB39, CD38, ZNF598, KIF26B, TNS3, SEC23IP, MPV17L, JCAD, LPAR6, DEFB132, ICOS, REST, GTF2IRD1, C10orf95, C16orf95, MAN2B1, TUBGCP6, TGFBRAP1, VPREB3, NIBAN2, ARMC9, NAA16, PRPH2, LAMB2, MAP1LC3A, ANKRD11, P2RX7, NACAD, LOXL1, BCAR1, TRIP10, KAT6A, AADAT, CDK2AP2, RRS1, PTBP1, MARK2, ACVR1C, LPXN, MYL5, HLA-DMA, FRMD4A, AHDC1, BICDL2, EIF4A1, CLDN14, VGLL4, NHLRC4, ETS2, TCTA, SHC1, LGALS1, RCBTB2, FGFR3, FGR, CHAD, INF2, CD2BP2, SLC19A1, ANKRD33B, FOXP2, BAIAP2, ADD3, TIPARP, RPL37, RASGEF1A, CIDEB, CLN5, MFNG, AFF3, GLYATL1, NTRK1, TREX1, CABIN1, AKAP8L, PFN3, RORC, ARL4C, OSBPL6, SERTAD2, TIGD5, JMJD8, SDCCAG8, HOXA2, POMGNT1, GPR3, LIMD1, DUSP15, MNT, CCM2, SP3, PPP1CB, ANGPTL2, SLC23A2, PACS1, BTBD19, HAP1, KIF5C, STT3B, TERT, KCNAB3, MAN2A2, FBRS, ATF6B, ATXN7L3, RIN3, LRRK1, ZNF536, CMSS1, FBXL22, FBXO34, UBAP2L, TGFBR3, LRP5, ZBTB38, ANXA6, SPSB1, FGFBP2, MYOC, C17orf58, SERINC5, NPM1, SLC25A42, SKIDA1, NDUFAF6, ADORA2B, RPL28, BTBD16, WFIKKN2, CBX5, CCL16, TMEM33, ATP1B1, CABP4, MEIS1, ACTB, SLC16A3, ATF4, TSNARE1, KLF6, SGCA, ZBTB2, PIK3R5, NOD2, NCK2, AGRP, ABHD16A, SIL1, POLDIP3, ZNF578, LY6G5C, MIER1, NR4A2, TAF1D, IL1RAP, KCNC4, HOXB2, PLEKHA6, PNMA1, DPY19L3, CAVIN1, PDC, CABCOCO1, BOP1, TNNT3, ZBTB4, OLFM4, ZMIZ1, PAFAH1B1, PNRC1, RPS15A, AMN, SLC35H1, MYO1G, ELAVL4, DGKA, GPD1L, RNF157, FAM186B, TMEM51, HUS1, PPFIBP2, NT5E, CCT6A, SLC2A1, TACC3, XPNPEP1, SAMD9, VDR, USP44, MYLK, STX1A, LRCH1, IRF2BPL, ACSF3, LRIG3, CHML, THAP11, NRCAM, PIGZ, PLEKHO1, NCAPD2, USP12, PTPRF, ATG13, MFSD1, FBXL18, ALPP, SIAH2, MCRIP2, RNF207, GNG7, NAALADL1, CBR3, TAFA2, PYGO2, MGAT3, PSMA7, EVL, DPH6, TCF7, ARHGAP25, OSBPL5, PRDM16, NPEPL1, PASK, FAM169A, CDIN1, NMRAL1, IFFO1, CYP21A2, QTGAL, MYBBP1A, RNF167, PDZD7, UACA, USP19, TUT4, GATD3, ZG16B, OR2B6, SASH1, EEF2, NFE2L2, EHD3, PYROXD1, KIAA0513, INSIG1, CDC42EP3, SEMA6A, TUBB, CALCOCO1, MPI, GPX1, TAMALIN, KRT72, GPR62, SLC4A8, CCT7, CRTC2, RASL12, SLCO4A1, AGFG2, MACO1, MRPL22, MYLK3, CTDP1, POLR3GL, CPT1A, SKI, KCNU1, RARA, SPNS2, EGFL7, TRMT5, GRID2IP, CLDND2, CNTNAP2, IER3, GCNT3, CDH23, RPS18, RASSF1, PPT2, CCDC57, MAPKAPK2, GASK1B, CTDNEP1, TBC1D24, HTRA2, FOXJ3, SEC14L1, RALA, BICRA, ERGIC1, SQSTM1, PPP1R35, TMBIM1, HDAC10, ELOA, TPM3, ZBTB7A, PRPF8, CTBP2, GPANK1, EML3, U2AF2, KCNQ1, RIN2, SEC61A1, WDR7, OSR2, PTGES2, GPR65, CYP19A1, NTHL1, ADPRM, TNXB, MRPS18B, ZNF365, ZNF800, CLEC3B, TRIM2, CPA2, MACF1, EHBP1L1, FAM178B, CFAP92, MAD1L1, MEAK7, SYT2, TRIM56, PARP6, HNRNPA1, TRPC4AP, ATRIP, CCL25, SDSL, LY9, OGFOD1, KCNIP3, GPRC5C, UBA3, CHLSN, NR2F6, NFE2, TESC, PRDM1, ITPR1, GJA3, CACNA1D, INTS1, MIEF1, ZC3H3, ZFTRAF1, RAD1, NCOR2, MRPS15, SKAP1, C1orf122, BTLA, ITPKB, IFTAP, PCDH9, CLXN, SLC6A3, DUSP7, CDC42SE1, CARS2, RUNX2, TTC34, TMEM256, VWCE, ARHGAP21, FURIN, EPS8L2, VCAM1, PIP4K2A, SKOR1, ERMAP, GFI1, GTPBP2, SHC2, CYP1A1, BTF3, RAB4A, HNRNPUL1, SLC52A3, PYGM, ATF3, HNRNPA2B1, DUOX2, DMTN, ANPEP, GRK5, PITPNM3, PRR5L, PRRT1, RARG, EPC2, AKAP8, SUSD6, PPP1R1B, RACGAP1, MNMIP1, ELOVL7, CPSF2, ZZEF1, LSP1, TMEM204, MLLT1, DNTTIP1, TOP1MT, SNAPC5, CLSPN, PCGF3, RIIAD1, USP6, TFB2M, LRRN4CL, SEMA4C, C4B, DDIT4, MTSS1, ITGB7, PTPN7, KHNYN, LZTS2, HLX, CD5, ABCB8, IKBKE, SCAMP2, ZSCAN9, ARHGEF2, ZNF710, SERPINF1, DNALI1, CYTH4, EEF1B2, CSK, BMF, TUBGCP2, MAN1C1, FRG2C, MAP3K3, STMN3, MAP2K3, HS6ST1, ZCCHC14, LPIN1, FAM13A, BAG3, DUSP8, ADSL, CILP, ATG16L2, TACC1, DUSP22, PDGFB, FGF23, KCNH2, TTBK1, KLF13, TNRC6C, RPL38, PRSS22, IL32, SEPSECS, PTPRN2, LMO7, ZBTB45, ALDOA, NRP2, ETS1, ACTA2, SLC17A9, FKBP14, ITGAL, KCNN4, GNA12, TNRC18, LRFN2, SLC35E1, DMRTB1, SLC35F6, RABEPK, KDM4B, INPP5D, CUX2, CORO1B, UPF1, RAB26, FER1L6, SPMAP1, MEOX1, MGMT, DNMT3B, MGLL, GPR68, CAPZB, TRIP6, ZBTB46, LILRB1, PPP1R18, ZNF266, SYNGAP1, CSRP1, TMEM119, OSTN
Column: epi-11-1487-s2.xlsx-Table_S5-Unnamed_12
Caption: Click here for additional data file

Genes (546): EIF4H, DEAF1, ABCE1, PWWP2A, GUF1, CYP2A7, ZNF541, PHAF1, OR10G7, MKRN2, CCDC158, ZBTB26, OR5D16, FAM234B, RAB3A, SLC25A35, EDEM3, TRIP4, OPN4, PTGR2, TRIM45, TCAF1, ADRA1A, TRHR, MRPL24, UNC45B, ATXN3, VANGL1, VAT1L, ANXA7, WDR54, TMEM126A, PBX3, CXCL9, GUCY1B1, GPSM2, GPATCH2L, UGT2A3, SPATA32, SNRPF, CCDC83, ENTPD6, PSMD3, YWHAG, ING3, EGR4, DDIT4L, ACTG2, PARP2, TMA16, CDO1, PTBP2, RAMP3, MBOAT2, TRPM1, DMWD, UGT2B4, TPT1, SYNJ1, ISY1, TMCC3, ABCF3, TRIM48, POTEA, SLC25A18, CAMK4, RIMOC1, AURKB, TMPRSS4, SPOCD1, CRYGN, UTS2R, IHO1, CST6, SACK1H, MYEF2, TTLL11, HSPB2, C6orf52, ANKRD2, IKBIP, NDUFA13, BICC1, MYH7B, MEPCE, SVOPL, DYNLL2, RFWD3, FCF1, OXR1, PPARGC1A, SERPINB10, MBD3L1, ZNF420, CS, PTGFR, SERPINB5, LYPLA2, C4orf17, RPUSD4, SNRPN, FCAMR, GPR85, NDUFS8, H2AC21, FAM3B, NDST4, MSGN1, PCP2, TMC3, SAA4, CIMAP3, SMNDC1, STXBP6, H1-7, ANKFN1, SEMA4F, KCNS3, POPDC2, FBXO28, MT1H, VPS13C, MGAT4C, OPRD1, PCDHGA5, WDR33, MYRFL, GOT2, MROH6, DDX52, CATSPER4, POMK, ZNF184, LDB3, NLRP2, TSLIG3B, PRSS56, NLGN2, SPA17, DNAL1, NUMB, MTNR1B, DSCC1, ERV3-1, BRF2, MAPDA, ENOSF1, RPS8, ADCY1, TFR2, OR5B21, ADAMTS17, DSCAM, ZDHHC4, HELQ, GUSB, EXOG, RPE65, BNIP1, OR11H12, GNS, FBXW12, ZNF24, EXOSC2, CHTOP, DDIAS, MYOZ1, OR2W1, TMEM182, P2RX6, ZAR1, MUC21, PNLIPRP2, TNNT1, COPS5, UBE4A, TARS1, ACTR2, MTAP, DISP3, HES5, MAU2, SLC22A16, RPF2, AADACL3, NDC1, PSMC4, CRYAB, TOB1, RCBTB1, SPATA17, ITPRID1, INSM2, FANCD2OS, EXD1, ALKBH8, FAM234A, EVA1C, RFPL4B, SLC15A5, UGT1A5, ZNF311, TCL1B, ABHD12, SLC7A9, ASAH2B, CD48, DIDO1, COL6A3, NIBAN3, OR4K2, PTGER1, ZNF30, RPS6KA5, SLF2, NOVA2, SMG8, ABCG5, MC1R, CCNF, MANBA, ZFP90, CYP1A2, SEMA3A, JMJD7-PLA2G4B, TMEM167B, RTN1, RNF112, UBAP1L, PKD1L1, PTAR1, PRPF31, TRPV4, FSTL4, DEFB131A, RAC2, TMEM203, FN1, SRPK1, RASAL1, DCHS1, VPS13B, SANBR, HCN3, WDR88, PHF20L1, DCAF7, RANBP3, SLC7A11, ZNF875, GFM1, JAK3, OPTN, KPNA4, GLB1, RNF186, ANKRD9, GPR156, GAD2, SCIN, KCNT2, PCDHB5, KRTAP17-1, C1orf52, TRIM22, OR2M5, SRP68, ADAM20, DCAF12, LDLRAD1, POLD2, OR51S1, LELP1, USF3, CRIP3, KLHL36, NT5C1B-RDH14, TDO2, PGD, TCHH, DRAP1, ZNF684, MRPL37, CD274, PSTPIP1, PSMA8, PCDHB16, ATXN10, ZNF84, AGPAT4, OR4L1, DCAF4L1, WDR90, TMED7, HOXB7, RBM22, NGB, TYK2, PAXIP1, NKAIN1, SLC2A14, MYNN, REP15, DICER1, IL22RA1, SLC25A13, SEMA6C, KCNB2, ACAD8, HROB, GOLGA5, ZC2HC1C, GPR160, UCMA, OR4N5, CLTCL1, WDR41, MTCL2, SLC23A1, DPH7, ZNF624, RIMS1, ACAT2, BPNT1, OSM, ZNF234, TSEN2, IPMK, RBBP8NL, MEIOC, GCSAML, TRIT1, MARK1, ELAC2, IFT80, GCSH, CES4A, ZNF264, LPCAT4, PPA2, CFAP276, USP45, FIGNL1, GNB4, CCL21, DRC11L, CPZ, EXOC1, TNFAIP2, ELAVL2, GRHL1, PAPOLB, CRYGD, LANCL2, C21orf58, MCCC1, IZUMO1, MKI67, PRR21, SPRR4, CCNL2, ZG16, MTDH, GSTA1, PCDHB6, HPS1, BMP5, AMIGO2, VSIG10, PRRG2, SLC44A4, SPOCK3, GABRG1, FOXL1, TMEM106C, EPS8, M1AP, HSD17B3, ZNF212, HTR3D, AP3S2, GLUD1, PGA5, MRM2, MBIP, ZBTB49, ANGPTL6, NPHS1, TRMT1, GUCA1A, MKS1, FIP1L1, PSD4, ZBTB14, BBS5, DTNA, TCF12, SLC41A3, KRTAP5-3, DEFB125, ZNF615, STARD9, CD81, ACSF2, CNNM1, CHID1, TRIM44, ZNG1A, COL20A1, COL8A1, HILPDA, KCNMB2, PLCD3, SLC25A2, TPPP, TFB1M, CCDC47, DCDC2, GPX5, CDH9, PTPRQ, CILP2, SYT17, MZF1, LILRA1, CLN6, THSD4, SOS2, SCN8A, TMEM200C, NICOL1, DUSP29, INTS10, ZFP62, BUD31, CHP2, DGKB, UPK2, ZNF341, PSMB2, MESP1, TMEM244, ZSWIM1, SSTR2, OR10H1, MXRA8, UBD, ADAM30, IGSF22, OR1F1, NME3, TNFRSF11A, METTL23, FILIP1, BLVRB, STYX, CIDEC, AMD1, MAP3K10, FBXL7, PCDHGB7, ZFP82, KATNB1, NR0B2, HSPB8, ATP5MC3, ZBTB3, GGTLC2, FBXW5, GPRIN1, FRRS1, PKLR, DYNC1LI2, PPL, SPPL3, EMID1, TMEM278, PHF14, FIS1, TOP2B, IDO2, H1-1, LAMP5, AMIGO3, PDE6H, RPL3L, MKKS, METTL14, C14orf180, SCAND3, GML, ABHD10, GRPEL2, ZBTB1, CYP2D6, WRN, EP300, PARP4, DNER, KLHDC1, GALNT8, NLRP7, HES3, GBP1, MAPRE2, RAP2A, HES4, RNF115, ATOH7, C11orf91, CYB561D1, BOD1L2, LRMDA, TNFRSF21, GPC2, IREB2, MLH3, CD86, CCDC69, TSSK6, SAC3D1, C18orf21, UNC93A, TAMM41, ALMS1, ACTR8, NCOA5, MSRB1, CATSPER2, TBCA, ABCG1, FERMT1, SLC9A5, GREB1, ADAD2, KLK9, NEK5, PPIAL4F, GOLIM4, C8orf74, PSKH2, TBC1D20, TMEM209, GAPVD1, PELO, ZNF493
Column: epi-11-1487-s2.xlsx-Table_S7-Table_S7_Genes_with_at_least_one_significant_FDR_0_05_CpG_site_in_newborns_PACE_but_none_in_adults_CHARGE
Caption: Click here for additional data file

Paper: PMC6836223 (part 2 of 5)
